Paper: PMC7044177
Source: Rummagene, which extracts columns of genes from supplementary tables. Genes are given as human symbols even where the study used another organism, and not in the table's order.

Column: Table_2.docx-0-Antigen
Caption: assessed by flow cytometry using CD73, CD90, CD31, CD45, CD34, and CD146 antibodies (see **Supplementary Table 2**)  Click here for additional data file
Genes (12): THY1 PTPRC MCAM DPP4 PECAM1 CD34 NGFR CD36 NT5E CDH5 THBD FAP

Column: Table_3.xlsx-Sheet1-Unnamed_2
Caption: cells indicated that only 197 genes are downregulated and 853 genes are upregulated (see **Supplementary Table S3**)  Click here for additional data file
Genes (604): PPP1R14A ARC VIT FGF2 ZNF367 PRR15 TMEM88 RANBP6 ICAM1 RND1 SEL1L3 TIMELESS SERPINE1 TPM4 TAMALIN ZC3HAV1 LTBP4 MMP1 HAPLN1 FBXO22 COMP KIF11 KCTD15 NPY1R ASPA GREM2 CYP1B1 EGR3 DKK1 GDF6 CPB1 TUBB3 ECM2 PGF DDAH1 TPPP3 CLIC2 PDK4 GCNT1 TGM2 MND1 AGTR1 HOXA11 KIF2C NAMPT ZWINT RPL23 SELENOP GINS4 MCM2 PPIL1 CENPF RRM2 CENPA HACD1 RCAN1 RGS16 PTPRF ALCAM OMD IGF2 PAPLN SNX25 ATP8B1 CXCL2 HLCS KLF2 CXCL12 C11orf96 MCFD2 VEGFD OLFML1 C6 CPVL SMC2 CHL1 ADAMTS4 SLITRK4 CHN1 ADH1A BHLHE22 TNC SPCS3 C12orf75 CDC23 EIF4E TRIP13 PODXL ALDH1A1 ARHGAP11A NEXN VCAM1 KRT7 TNFAIP1 GPT2 CXCL3 LMO3 TXNDC9 RASD1 PLPP4 ATF3 ALPK2 EDNRB AQP3 TSC22D3 FMO2 UHRF1 IGSF10 ADAMTSL3 GPNMB CDCA8 WDHD1 PRELP LOX RIPOR2 F10 MCM4 FOS MYO10 UCHL1 NFATC2 BUB1 C1QTNF7 PDGFC SGO2 PRC1 TMEM200A SLC7A11 PPP1R1A PKD1L2 TOP2A ESCO2 RGS4 AADAC PHLDB2 NCBP1 HSPA4 CTSC IL13RA2 MMP3 NUP37 GINS2 DOCK4 BTG2 TCF7 ADH1B CXCL14 TRIM59 THBS1 ATAD2 HSPB7 CDCA7 TENT5C DKK2 RNASEH2A ITGA4 C7 SERPINE2 CEP55 GSN UNC5B BNC1 ANLN RB1 SLC38A1 TRIB1 FZD2 CTPS1 NDC80 CD34 FN1 CCDC146 RNASE4 TCF19 CKAP2 ACKR3 MMP28 CHEK1 CSRNP1 APOBEC3B GJA9 GRHL1 KRT222 PCLAF OLFML2B TENM2 NPR3 FKBP5 TTK NCAPG SCARA5 EVA1A CDC25A TRIO NQO1 NRK TMEM176B CXCL5 SSTR1 MICAL2 MMP27 TDP1 LSP1 RHOU MAFF SSX2IP PLBD1 VDR NR4A2 TMT1A LPL BCAT1 GLIPR1 FMN1 AOPEP LONRF3 DHFR HSPA8 DLGAP5 NUSAP1 SKA1 CDCA5 INHBE SHCBP1 ENC1 GALNT16 GPC3 CCNB1 SLC7A5 OSBPL3 SPDL1 SAMHD1 KANK4 COL11A1 LMNB2 SRPX NOVA1 GDF10 LRR1 AJUBA STMN1 LRRC8D JUNB BMP2 ASCC3 SLC1A1 TIGAR CAPN6 MCOLN3 MX1 TNFSF13B AURKA PLA2G2A ABCC4 PPL ABCA10 PARP1 NR4A1 CNN1 ANGPTL5 CD74 LCLAT1 TUBG1 CEMIP SACK1D DNAJB1 HSD11B1 DTL SEMA4A APOD FOXM1 CKS2 VASH2 SERPING1 RGS2 IL17D NLN TXNDC17 AKR1C2 SYNC TGFBI TMEM100 IL16 KIF20A HOXC8 ARHGDIB FABP4 GSTM5 SDC1 ZNF423 CENPW ENPEP ACACB CP CTSK CYP7B1 SCG5 KIF23 ANOS1 ABCA9 ADAM12 ADAM10 EGR1 ADH1C HBB RIPOR3 VEPH1 CDKN3 SLC2A14 HELLS SLITRK2 APOE GLS JUND MTSS1 HSPA6 IL20RB HPX HMGCLL1 DLL1 DOCK5 SERPINF1 NFKBIA LOXL2 TPD52L1 WNT11 ACTA2 SLC17A7 TMEM132C RACGAP1 DACT1 BIRC5 ASPM MELK MGARP CBS COL5A2 MAD2L1 GREM1 PLOD2 SOCS3 PIK3R1 BUB1B TMEM176A TSPAN8 TC2N CCL8 RPS14 KCNK2 SH2D4A CYP4X1 CENPU MEAK7 MBOAT2 CENPN SULF1 CLIC3 MFAP4 SORBS2 RAI2 KRT8 LSMEM1 PNMA2 ABCA6 ITIH5 CCNE2 PAPPA PLTP KNSTRN CDC42EP3 CDK1 GPX3 ECT2 LACC1 FHL2 HIF1A GEMIN6 CREBRF PIMREG PI16 DEPDC1 TPM2 TNFAIP3 RAD51AP1 CCNB2 KRT18 STIL YKT6 ISM1 GGH ABCC3 PIGW OGN MOSPD1 PELI1 SGCG GEM ITGB8 ME1 ATF5 MKX SQLE DPT POSTN BCAR3 UBE2T TRIB3 DENND2A KLHL9 FGL2 PTGER4 MGP NTRK2 INHBA SERPINA3 TACC3 CDC20 KNL1 RUNX2 ABHD17C PODN KLF4 DNM1 LMO7 FGD5 TYMS OLFML2A SLC1A4 SOCS1 PDGFRL TRNP1 DCN LRP1B SPARCL1 PBK HSPA13 TNFSF10 FLNC CXCL6 CD83 TNFRSF11B KIF14 NDRG2 FBLN1 ACTC1 IFI30 APOC1 ITM2A TTF2 RHOBTB1 RAB27A CENPK GADD45G CDH2 TNMD CHRDL1 FOSB ELL2 CPXM1 FXYD1 TMEM150C POLE2 STMN2 KIF4A CCN5 IGF1 HSPA1A PTGS2 MYOC TGFBR3 SHISA2 CRIM1 UBE2C CDO1 ZBTB16 RMI1 RDH10 PLP1 TK1 RPS6KA2 ASNS CLDN11 SMC4 DCLK1 LAYN NUF2 JUN PVR IRF1 CIT NAALAD2 RGCC DSP DNAJA4 NEK7 TSPAN5 IGDCC4 PSAT1 CLTC KCNMA1 SLC31A1 RERG OIP5 C1QTNF3 CLU STC2 ADGRG2 BTNL9 SLFN5 SPC24 PLXDC1 RRM1 CFH NTN4 CLEC3B PSG5 PRXL2A COL6A6 PRG4 SYNCRIP COL14A1 SYT15 RAMP2 KIF18A NREP FHOD3 PAWR POPDC3 MGAT4B RMDN1 C3 TNNT3 CD14 VWA8 PARPBP PTTG1 CEBPA ULBP2 DEPDC1B LURAP1L FMO1 MYH2 CAB39L SERAC1 NEK2 MAFB AHRR FOXD1 ZWILCH E2F7 ZNF281 SHROOM3 MSMO1 MYLIP APOBEC3A TENM3 SNAPC1 ANK2 EDIL3 RET MOCOS HAS1 CFD CRISPLD1 HLF OXTR C14orf119 SPC25 GSDME TNFRSF21 MYO1E CAPZA1 GDF15 HMMR FANCD2 LRRN4CL DIAPH3 PPP1R3C PAICS SCRG1 CENPH CDCA3 RAI14 FAXDC2 RASSF5 TEK PSME3 CDC45 CILP SELENBP1 CBLL1 CCNA2 STK38L CDC6 MDM2 ADGRG6 CDH13 GRAMD2B TPX2 PER3 LRRC15 SERPINB7 FEN1 SERPINA5
